Paper: PMC2843606
Gene lists read by software from the paper's tables and supplementary files (Rummagene). Names were converted to human gene symbols, whatever the organism studied; row order is not kept.

Column: 1423-0127-17-2.nxml--Gene_symbol
Caption: (3/10) were selected. The distributions of these highly recurrent CNVs are presented in Table **2**  The highly recurrent CNVs in schizophrenic subjectsPRKAG2CEBPDKLF4RXRAUBADC1LCN6LCN8C9orf37COL13A1LHX5RHCGSEPT9STK11PVRBU678720C21orf57
Genes (14): CEBPD, COL13A1, KLF4, LCN6, LCN8, LHX5, PRKAG2, PVR, RHCG, RXRA, SEPTIN9, STK11, UBAC1, YBEY
